Gene lists read by software from the paper's tables and supplementary files (Rummagene). Names were converted to human gene symbols, whatever the organism studied; row order is not kept.

Genes (423): NFIX, TGFBR3, AKAP11, KLF4, OSR1, EYA1, GLI2, TBX2, TUBA1B, HDAC4, CHRDL2, FGFR3, NLK, GJA1, RUNX3, CYP26C1, FMOD, WNT5A, MATN4, WNT7A, ALX1, SMC5, ACTC1, WNT9B, LMO1, SMAD2, ESF1, ZIC3, SYNPO, THOC2, P3H1, SMURF2, PTH1R, SOX9, COL2A1, WNT8B, HOXD13, STAT1, ZNF260, CTNNB1, TFAP2B, RPS27A, IGDCC3, IGF2, GDF7, ETV5, RXRA, TCF7, NAB1, HOXB9, INHBA, TFAP2A, NFKB1, ITGA1, HAND2, TBX18, ACVR1B, TWIST2, PRSS35, GYPA, BMPR1A, NFATC3, MYH8, POU3F3, SMAD4, TFAP2E, DES, CBFB, CRMP1, MEF2C, PWWP3B, CRYM, FZD9, LYPD1, FNDC3A, FZD8, ISL1, PRRX1, DCN, HOXD9, JUNB, CRABP2, RB1, TMEM38B, ID1, TWIST1, MYOG, RBL1, NFATC4, TCF7L2, PRDM1, MECOM, AXIN1, E2F4, SATB2, MAP3K20, MUSTN1, BHLHA9, HOXC9, HOXC4, CREBBP, HELLS, ACTA1, PHEX, ELF1, PAX9, ZEB1, TFAP2C, EGR2, FGF3, MGP, VCAN, MYH7, FGFR1, TBX15, SIRT1, SOX11, EBF2, KLF10, WIF1, TGFBI, WNT5B, FGF12, RAB23, PMAIP1, CDX2, CRABP1, EP300, HOXD11, WNT2B, SCX, COL1A1, TNNC1, B3GNT5, MPHOSPH8, WNT16, SIX1, SPRY2, PITX1, ELP1, TGFB1, PITX2, SMO, TBL1X, HIVEP3, GSC, BMPR2, LEF1, BMP6, FGF10, NKX3-2, WNT3, WNT10A, CEBPD, PTH, OSR2, VEGFA, ID2, ZNF423, ZNF638, PAX7, GDF5, MYL4, IGF1, RARA, TGFB2, FGF18, SIX4, ERBIN, PKD1, MYCN, RIF1, STK36, AFF3, WNT6, WNT7B, CYP26B1, USP9X, MYL1, LIN28A, GREM1, SP6, TNNC2, HOXB13, EDA, GDF6, HOXC11, WNT8A, BMI1, IRAK3, PAX1, KREMEN2, PPP2R1A, SPRY4, PER2, CYP27B1, ID3, NFATC2, MSX1, PRRX2, IGFALS, SP5, SOX5, ATP2A1, CHRNG, SQSTM1, E2F3, TNNT1, PTCH2, MEOX1, BMPER, E2F5, DLX2, E2F1, EGR1, LBX1, RPRM, SMAD3, ZNF445, TFDP1, RHOA, ZFP42, CEBPA, TNFRSF11B, MYH2, GLI3, AXIN2, PSMC5, GPBP1, ASCL1, NFAT5, MAPK1, TNFSF11, CCN5, HOXA13, LRP4, TBX4, PRG4, COL9A1, NFATC1, FOS, BMP7, SUFU, PTCH1, FGF8, ATF4, STAT3, SMAD5, HIF1A, TNC, TBX3, CLCN7, IKBKB, BGN, GLI1, TNFRSF11A, TGFB3, ALDH1A2, DEK, SALL1, BMP8B, DLX3, FGF9, WNT4, FGF4, CTNNBIP1, PSMD9, MSX2, PAX3, HMGA2, ZMYM2, WNT3A, CTBP2, MSTN, HOXD12, NFKB2, WNT2, ALX3, ESR2, KLF2, ALPL, BMPR1B, ACTN2, SMAD9, TBL1XR1, EVX2, HIC1, PLS3, LIN28B, CXCL12, TFAP2D, PFN1, CCN6, TULP3, NCOA6, VDR, COL1A2, ERMAP, CTBP1, FOSL1, ATF2, SKI, FGFR2, WNT11, IGF1R, LEFTY1, ARHGAP5, LRP5, RELA, ETV4, FLNA, CYP26A1, SSB, EN1, LIF, MEIS1, S1PR1, SMAD6, CHRD, GSK3B, TBX6, SMARCA4, TRPS1, FGF17, SHOX2, TNNI2, FGF23, SMAD7, PPP2CA, SHH, WNT10B, ACAN, EPHA4, MYH1, MYH4, ID4, PHIP, IFITM5, IFT57, PBX1, CAMK2A, NAB2, PLAGL1, SOST, UBE2I, BMP2, MKI67, LEFTY2, NOG, CHRDL1, CRYAB, GLIS1, ALX4, LRP6, CHD8, HOXA11, FZD1, MYOD1, BMP5, COPS2, HOXC10, TCF3, FGFRL1, YME1L1, SOX6, SP1, ERCC6, MEN1, TBX1, RUVBL1, FOSL2, HOXD10, NKX3-1, LMX1B, POU3F2, MED1, MYC, WNT1, DVL3, SALL4, LMX1A, PPARD, GORAB, ZBTB16, CCND1, TLE5, WNT9A, IRF6, SMAD1, SP3, TCF4, DLX6, RTL1, YY1, CDO1, SP7, IHH, SFRP5, PTHLH, HOXB1, EBF1, IGF2R, COMP, MEOX2, TBX5, TBXT, SOX17, RBL2, BMP8A, TAX1BP1, TPM1, TCF7L1, HNF1A, TPM2, SOX8, BMP4, CCN4, DLX5, MYL11, RUNX2, CDX4, ISLR, ZNF292
Column: supp_gr.213066.116_Supplemental_Table_S6.xlsx-Sheet1-TargetID
Caption: Supplemental Material

Paper: PMC5287228
